Paper: PMC4902064
Source: Rummagene, which extracts columns of genes from supplementary tables. Genes are given as human symbols even where the study used another organism, and not in the table's order.

Column: ijo-49-01-0111.nxml--Gene_symbol
Caption: of this array analysis. Genes significantly downregulated by silencing of LAMP1 are shown in **Table IV**  Genes downregulated by silencing of LAMP1 in PC3 cellsLAMP1ANLNKIF2CKIF14AXLCCNA2SPC25NEK2ESCO2MYL10HMGB2HIST2H3AMZT1CCNE2NUF2CENPFRRM2CDK1SKA1PBKTOP2ACASC5lnc-AKR1C2-3NUSAP1CEP55UTS2SKA3HIST1H3BG3BP2SPC248CENPAGNB4MKI67TK1GLUD2TYMSE2F8LOC255187KIF4ACREG2FAM83DHIST1H1DDTLFAM72DKIF15ANXA1FAM72ANMUBIRC5BUB1E2F2RAB31
Genes (49): ANLN, ANXA1, AXL, BIRC5, BUB1, CCNA2, CCNE2, CDK1, CENPA, CENPF, CEP55, CREG2, DTL, E2F2, E2F8, ESCO2, G3BP2, GLUD2, GNB4, H1-3, H3C15, H3C2, HMGB2, KIF14, KIF15, KIF2C, KIF4A, KNL1, LAMP1, MKI67, MYL10, MZT1, NEK2, NMU, NUF2, NUSAP1, PBK, RAB31, RRM2, RUMY1, RUMY4, SACK1D, SKA1, SKA3, SPC25, TK1, TOP2A, TYMS, UTS2
